Source: Rummagene, which extracts columns of genes from supplementary tables. Genes are given as human symbols even where the study used another organism, and not in the table's order.

Genes (62): AKR1C2, AKR1C4, AMH, AMHR2, AR, ARX, ATRX, CBX2, CHD7, CYP11A1, CYP17A1, CYP19A1, CYP21A2, DHCR7, DHH, DMRT1, DMRT2, FGF8, FGFR1, FGFR2, FRAS1, FREM2, FSHR, GATA4, GNRH1, GNRHR, GRIP1, HESX1, HFE, HHAT, HSD17B3, HSD3B2, KDM5D, KISS1R, LEP, LEPR, LHCGR, LHX3, MAMLD1, MAP3K1, PCSK1, POR, PROK2, PROKR2, PROP1, PTPN11, RSPO1, SOS1, SOX3, SOX9, SRD5A2, SRY, STAR, TAC3, TACR3, TRIM32, TTC8, VAMP7, WNT4, WT1, WWOX, ZFPM2
Column: v1.xml-Table_1-Gene_name

Paper: PMC7382024
